Paper: PMC8498594
Gene lists read by software from the paper's tables and supplementary files (Rummagene). Names were converted to human gene symbols, whatever the organism studied; row order is not kept.

Column: Table_2.docx-0-Gene; Table_1.docx-0-Gene
Caption: vs. the cohort of age-matched controls (Chi-square or Fisher’s exact test = 0.011753) ( **Supplementary Table S2**)  Click here for additional data file
Genes (10): FSHR GNRHR KISS1 DLK1 LHCGR TAC3 GNRH1 KISS1R MAGEL2 MKRN3
